Paper: PMC12551347
Gene lists read by software from the paper's tables and supplementary files (Rummagene). Names were converted to human gene symbols, whatever the organism studied; row order is not kept.

Column: 12859_2025_Article_6208.nxml-Table_2-Protein; 12859_2025_Article_6208.nxml-Table_6-Protein; 12859_2025_Article_6208.nxml-Table_7-Protein
Genes (19): PDK1 CLK2 ALK MAPK1 CDK6 CDK2 ITK DYRK1A MELK CSNK2A1 INSR CDK1 MAPK10 IRAK4 CHEK1 JAK2 EGFR TNK2 GSK3B

Column: 12859_2025_Article_6208.nxml-Table_3-Protein
Genes (20): ITK CSNK2A1 ALK MELK PDK1 JAK2 CLK2 MAP2K1 INSR GSK3B TNK2 EGFR CDK1 CHEK1 IRAK4 DYRK1A CDK2 CDK6 MAPK8 MAPK1

Column: 12859_2025_Article_6208.nxml-Table_4-Protein
Genes (19): INSR TNK2 CSNK2A1 CHEK1 DYRK1A CDK1 JAK2 IRAK4 CLK2 EGFR CDK2 CDK6 MAP2K1 PDK1 ALK ITK MAPK10 MELK MAPK1

Column: 12859_2025_Article_6208.nxml-Table_9-Target
Genes (14): CHEK1 MELK DYRK1A CLK2 MAPK1 ITK JAK2 MAPK10 IRAK4 CDK2 TNK2 CDK6 PDK1 INSR

Column: 12859_2025_6208_MOESM1_ESM.pdf-0-Target
Genes (18): INSR EGFR ITK IRAK4 PDK1 CDK2 CLK2 CDK6 ALK GSK3B MAPK10 TNK2 CDK1 MELK CSNK2A1 CHEK1 DYRK1A JAK2

Column: 12859_2025_6208_MOESM1_ESM.pdf-1-Target
Genes (16): PDK1 TNK2 CDK6 CLK2 MELK CHEK1 CDK2 ITK INSR GSK3B DYRK1A JAK2 IRAK4 MAPK10 CSNK2A1 MAPK1
